Gene lists read by software from the paper's tables and supplementary files (Rummagene). Names were converted to human gene symbols, whatever the organism studied; row order is not kept.

Genes (41): CXCL11 CCL1 IL6 STAT3 STAT6 TIMP2 MMP9 CCL17 TLR9 IRF4 STAT1 TNFSF13B CXCL3 CXCL10 CXCL2 MMP8 IFIT2 STAT2 IFITM3 PADI4 CXCL1 IFRD1 TLR7 MMP10 CCL5 CXCL9 VEGFA IFITM1 CCL3 IFIT1 TIMP3 IRF5 STAT4 MPO PPBP IL10 MMP3 MRC1 ELANE CXCL5 NLRP3
Column: 12974_2019_1557_MOESM1_ESM.docx-1-Unnamed_0
Caption: facility in Sun Yat-sen University. The animal facility was humidity- and temperature-controlled with a **1**  Table S1. Summary of Experimental Groups and Mortality Rate of Mice (C57BL/6). Table S2. Primers used in the study. Figure S1. Comparison of undisturbed brains of atRA- and PBS- pre-treated mice. Figure S2. Comparison of mRNA expression of inflammatory mediators in ischemic brains between atRA- and PBS- pre-treated mice. Figure S3. Comparison of mRNA expression of phenotypic markers in neutrophils isolated from ipsilateral brains of atRA- and PBS-treated mice. Figure S4. Modification of atRA treatment to STATs signaling in neutrophil. (DOCX 2879 kb)

Paper: PMC6717357
